Paper: PMC5539301 (part 1 of 5)
Source: Rummagene, which extracts columns of genes from supplementary tables. Genes are given as human symbols even where the study used another organism, and not in the table's order.

Column: 41598_2017_7481_MOESM3_ESM.xlsx-pancreatic-MIN_gene_1
Caption: at Stage 3 of the MALANI algorithm (Fig. 1c) were used as input (Fig. **2**)  Supplementary Dataset 2
Genes (485): ABCF2, ABHD4, ACP1, ACTR8, ACVR2A, ADCK2, ADH5, ADK, AFF1, AGFG1, AGPAT1, AK1, AK2, ALG13, ALG9, ANAPC10, ANKIB1, ANKRD10, ANKRD40, AP1G1, AP3M1, AP4B1, APIP, APTX, ARAP1, ARFGEF2, ARHGEF19, ARL2, ARL3, ASCC1, ATF7, ATG10, ATL3, ATOX1, ATP6AP1, ATP6V1E1, ATR, AXIN1, BAP1, BAZ2A, BBS2, BBX, BCAP29, BCL2L13, BCS1L, BRD3, BRF2, BSDC1, BTBD7, BTG1, C20orf141, C9orf72, CACUL1, CACYBP, CAPRIN1, CASC3, CASP9, CCDC106, CCDC157, CCDC85C, CCDC97, CCNK, CCT4, CCT7, CEBPZOS, CELF1, CEP43, CEP85, CGGBP1, CHCHD3, CLOCK, CMAS, CNOT1, CNOT10, CNOT2, COPS2, COPS4, COQ6, COQ9, CPSF2, CRIPT, CRNKL1, CSDE1, CSNK1E, CSNK1G1, CSNK2A1, CSNK2B, CSTF1, CSTF2T, CTIF, CUL2, CUL9, CYB5R1, DCAF6, DCAF7, DCAF8, DCTD, DDX23, DEK, DENR, DFFA, DHDDS, DHRS7B, DHX30, DLGAP3, DMTN, DNAJA3, DNAJB12, DNAJC16, DNAJC21, DNAJC9, DNM1L, DNM2, DOCK6, DOCK7, DOLK, DR1, DRAM2, DST, DTWD1, DTX3L, DUSP18, DYNC1H1, DYNC2I1, ECD, EIF2B3, EIF3H, EIF4E2, ELAVL1, ELMO2, EMC1, ENDOV, ENKUR, ERGIC3, EWSR1, FAM120A, FAM89B, FBXO33, FBXO42, FBXW8, FHIP2A, FIBP, FKBP3, FOXK2, GAB1, GCC2, GEMIN7, GIGYF2, GLO1, GNB5, GNPDA2, GOLM2, GPATCH8, GRB2, GTF2B, GTF2H1, HAPSTR1, HARS1, HDDC2, HELZ, HEXA, HIF1AN, HM13, HNRNPA3, HNRNPH3, HNRNPLL, HNRNPU, HOXA7, HOXB4, HOXB9, HSD17B10, HSD17B4, HTRA2, HVCN1, IDE, IFT46, IFT52, IFT54, IKZF5, IL17RA, ILKAP, INF2, ING4, INIP, INPP5E, INPP5K, INTS8, IPO8, IPO9, IQSEC1, IST1, ITFG1, ITPK1, JRK, KAT6A, KAT7, KAT8, KCTD18, KLHL8, KLHL9, KMT2C, LANCL1, LCMT2, LGALS13, LRMDA, LRRN2, MACF1, MADD, MAN1B1, MAPK1, MAPK11, MAPK9, MARK3, MAX, MBTPS2, MCM3AP, MDM2, MECR, MED28, MED7, METTL13, METTL17, METTL23, METTL26, MLX, MMS19, MOB3A, MON1B, MPP2, MPRIP, MRPL27, MRPL57, MRPS17, MTA3, MTCH2, MTF1, NANS, NAXE, NBDY, NCAPD3, NCDN, NDUFA2, NDUFA5, NDUFB3, NDUFS3, NEMF, NFATC3, NFRKB, NKIRAS2, NKX3-2, NNT, NOL11, NPEPL1, NPR2, NPRL3, NT5C2, NTMT1, NUP85, NVL, ODR4, OLA1, ORC4, OTUB1, OTUD1, OXR1, PABPC1, PAF1, PARP2, PAXBP1, PCBP2, PCDH19, PCID2, PCTP, PDCD7, PDE6D, PDSS2, PFDN6, PHF21A, PHF3, PHIP, PHRF1, PIGT, PIGV, PISD, PKNOX1, PLEKHA3, PLOD3, PLPBP, POLR1A, POLR2B, POLR3C, PPA2, PPIH, PPM1F, PPP1R8, PPP2R5A, PPP2R5D, PPP4R3B, PPP6R3, PRDX3, PSMA1, PSMB2, PSMD13, PSMD4, PSMD5, PSME1, PTEN, PTPMT1, PTPN11, PUM2, PURB, RAB18, RAB22A, RAB33B, RAB3GAP1, RAB6A, RAB7A, RABEP1, RABEPK, RAD51C, RAF1, RAP1A, RARS1, RASSF5, RBM14, RBM15B, RBM26, RBM39, RBM4, RCOR1, RCOR3, REEP4, RELA, RIC8A, RNASEH1, RNF111, RNF185, RNF7, RO60, ROCK1, RREB1, RTF1, RTF2, RUFY1, SAFB, SART1, SCAMP2, SCAMP3, SDAD1, SDHB, SDHD, SEPHS1, SETDB1, SFPQ, SFT2D1, SHISA7, SHKBP1, SKIC2, SLC35B1, SLC35B3, SLC38A10, SLC3A2, SLU7, SMAD2, SMARCAL1, SNF8, SNN, SNTB2, SNU13, SNX14, SOS2, SPPL3, SPRED2, SPTAN1, SPTBN1, SPTLC1, SQSTM1, SRPK2, SRRM1, SRRT, SSR2, SSU72, STAM2, STAU2, STK16, STMP1, STT3B, STX4, STX6, SUMF1, SUMO3, SUPT5H, SUPT7L, SYMPK, SYNPO, TADA3, TAF5L, TAF9, TARS2, TBC1D12, TBL1XR1, TCHP, TEX261, THAP6, THOC5, THUMPD3, TIA1, TIMM17A, TIMM44, TM2D1, TM9SF2, TMEM126B, TMEM127, TMEM128, TMEM135, TMEM170A, TMEM216, TMEM218, TMEM242, TMEM39A, TMEM50A, TMEM50B, TMEM59, TMEM63C, TMEM87A, TMPRSS5, TNRC6A, TOB2, TOPBP1, TOR1A, TPSG1, TRIM33, TRIP12, TRMT5, TSEN34, TSLIG2, TTC4, TUG1, TULP3, TYSND1, UBALD1, UBE2B, UBE2H, UBE2I, UBXN2B, ULK2, UQCRC2, USP25, VAMP4, VAPA, VIPAS39, VPS13D, VPS26A, VPS29, VPS50, WAC, WDR45B, WDR48, WRNIP1, XPO1, XRCC5, YEATS2, YTHDF2, ZBTB11, ZBTB22, ZBTB43, ZC3H4, ZDHHC22, ZDHHC5, ZFYVE16, ZMIZ1, ZMYND15, ZNF148, ZNF24, ZNF317, ZNF35, ZNF419, ZNF672, ZNF689, ZNF830, ZNF835, ZNRF1, ZSCAN21, ZSWIM7, ZZZ3

Column: 41598_2017_7481_MOESM3_ESM.xlsx-pancreatic-MIN_gene_2
Caption: at Stage 3 of the MALANI algorithm (Fig. 1c) were used as input (Fig. **2**)  Supplementary Dataset 2
Genes (24): ADGRB2, ASB12, ATCAY, C22orf39, DMRTA1, DNM2, DOCK6, FBXW8, HOXA7, HOXB9, IL25, IQCB1, MCTS1, NEFH, NKX3-2, OR51B2, PCDH19, PEX5L, SHKBP1, SLC6A6, SMURF1, TMEM63C, ZCCHC12, ZCCHC18

Column: 41598_2017_7481_MOESM3_ESM.xlsx-prostate-MIN_gene_1
Caption: at Stage 3 of the MALANI algorithm (Fig. 1c) were used as input (Fig. **2**)  Supplementary Dataset 2
Genes (422): ACAP2, ACOX1, ADAM17, ADD1, ADO, AGO1, AHNAK, AKAP8, AMBRA1, ANAPC15, ANKFY1, ANKRD40, AP2A2, AP5M1, APTX, ARFGEF2, ARIH2, ARL14EP, ATG4B, ATP6AP2, AZI2, BBS1, BCL2L2, BLVRA, BMP1, BPNT2, BRAP, BRD1, BTBD7, C11orf68, C1orf174, C5orf24, C6orf89, CACUL1, CALCOCO2, CAMTA1, CAND1, CASP4, CASP9, CBLB, CCDC85C, CCNY, CDC14B, CDC27, CDC42EP4, CDIP1, CDK12, CDS2, CEP41, CFAP45, CGGBP1, CHFR, CHKB, CHST12, CHTOP, CIAO1, CLASP1, CLEC16A, CNOT2, COG1, COIL, COMMD7, COPS8, COQ3, COQ7, COX11, COX15, CPT2, CRISPLD2, CSNK2A1, CSTF2T, CSTF3, CTNNBIP1, CUL4A, CUL5, CYP27A1, DAG1, DAZAP2, DCAF8, DCBLD2, DDX23, DENND4B, DENND4C, DENR, DERL1, DHRS3, DHX30, DMAC2L, DNAJC30, DNM1L, DNM2, DPH5, DPP8, DTD2, DYNC1H1, DYNLL2, ECPAS, ECSIT, EDC3, EEF1AKMT2, EEF1AKMT3, EFCAB14, EGLN1, EIF3F, EIF4EBP2, EIF5, ELP6, EMC1, EMC3, ENAH, ENGASE, ENY2, ERG28, EZH1, FAF1, FAHD2A, FAM120AOS, FAM120B, FAM162A, FARP1, FBH1, FBXO22, FBXO3, FBXO7, FH, FKBP3, FOXN3, FRYL, FTSJ1, GADD45GIP1, GALNT15, GCC1, GEMIN5, GGA2, GIGYF2, GLE1, GLRX3, GMPPA, GOLGA3, GON4L, GOPC, GOSR1, GOSR2, GPS2, GRSF1, GSK3B, GTF2A1, GTF2H1, GYS1, HAPSTR1, HCFC1, HDAC3, HEXIM1, HIF1AN, HNRNPLL, HNRNPU, HOXB4, HPS4, HSH2D, HSPA9, HYI, IFT22, IFT43, IFTAP, ILF3, INSR, IPO5, IPO9, ITGB1BP1, JARID2, KCTD5, KDM2A, KDM5A, KDM5B, KHNYN, KIAA0930, KIAA2013, KLHL18, KMT5A, LANCL2, LGALS9, LIMK2, LMAN2, LPGAT1, LRP10, LRPPRC, LRR1, LYRM4, MACF1, MAN2A2, MAN2C1, MAP3K13, MAP9, MAPK1, MAPK9, MARCHF6, MAX, MCTS1, MED13, MED28, MED8, MEGF9, MESD, MFAP3, MICALL2, MID2, MLX, MON2, MRPL35, MRPL47, MRPL48, MRPS18B, MRPS26, MSRB2, MTMR10, MTO1, MTRF1L, NAIF1, NCAPH2, NCOR1, NCOR2, NEK9, NFRKB, NGRN, NOL9, NR2F2, NR2F6, NRBP1, NSFL1C, NSL1, NUBP1, NUP153, NUP98, OPN3, OSGEPL1, OTUB1, OXNAD1, PABPN1, PARL, PARP6, PARVB, PBRM1, PBXIP1, PCGF5, PCM1, PCYT1A, PEX14, PEX2, PFDN4, PHF1, PHIP, PI4KB, PIGO, PIH1D1, PISD, PITHD1, PKNOX1, PLOD3, POFUT2, POLD4, POLDIP3, POLR3A, POLR3H, PPIE, PPME1, PPP1R11, PPP2R3C, PPP2R5C, PPP6R3, PRDX2, PRKAR2A, PSMD11, PSME3IP1, PSMF1, PTEN, PTGR3, PTPRS, PURA, PYM1, RAB14, RAB6A, RAD51C, RAE1, RALGAPB, RAP2A, RBM15, RBM17, RC3H2, RELA, REV1, RHEB, RIOX2, RNASEH1, RNF170, RNF181, RNF40, RNF5, RPP30, RPRD2, RSPRY1, RTF1, SAP30L, SAYSD1, SDHAF2, SDHB, SEC63, SENP2, SERGEF, SETX, SF3A1, SFT2D3, SGSH, SH3BP2, SHFL, SHKBP1, SIK3, SIPA1L1, SIRT7, SKA3, SLC12A4, SLC15A4, SLC25A14, SLC30A6, SLC37A4, SLC43A3, SLC9D1, SMARCA2, SMC1A, SMIM3, SNAPC5, SND1, SNIP1, SNRPC, SPOUT1, SPPL3, SPRY1, SRPK2, SRSF8, SSBP1, STAT5B, STK35, STRADA, SULT1A2, SYNRG, SYS1, SZRD1, TACC1, TACO1, TAF5L, TBC1D20, TCF12, TDP1, TGFBRAP1, THTPA, THUMPD3, TIAL1, TIMM23, TIMM8B, TINF2, TJAP1, TM9SF1, TMED5, TMEM164, TMEM63C, TMUB2, TNK2, TNPO1, TNRC6A, TOR1A, TOX4, TRAF3IP2, TRIM38, TRIM41, TRIO, TRUB2, TSFM, TSLIG2, TSPAN17, TTLL1, TUBA4A, TUBGCP2, U2AF2, UBA5, UBA6, UBAP2L, UBE3A, UBR3, UBTD2, UMPS, UNG, USP15, USP46, VMA21, VPS13D, VPS29, WASHC5, WDFY3, WDR48, WDR73, WDR81, WHR1, WIPF2, WIPI2, WIZ, XPNPEP1, YIPF5, YLPM1, ZFYVE27, ZNF143, ZNF202, ZNF24, ZNF337, ZNF576, ZNF592, ZNF621, ZNF627, ZNF664, ZNF672, ZNF805, ZNF839, ZRANB1, ZSCAN30

Column: 41598_2017_7481_MOESM3_ESM.xlsx-prostate-MIN_gene_2
Caption: at Stage 3 of the MALANI algorithm (Fig. 1c) were used as input (Fig. **2**)  Supplementary Dataset 2
Genes (29): ART3, ASB12, ASIC2, CASP5, CDCA2, CELA1, CHST7, CNTN6, FAM228A, FBXW8, GALNT15, HOXB4, HPCA, HTR1E, KCNN1, KLK5, L2HGDH, LGALS9, NCAPG, PCDHGA8, PEX5L, SERP2, SHKBP1, SLC43A3, SPHKAP, TMEM63C, TUBG2, ZCCHC12, ZNF250

Column: 41598_2017_7481_MOESM3_ESM.xlsx-kidney-MIN_gene_1
Caption: at Stage 3 of the MALANI algorithm (Fig. 1c) were used as input (Fig. **2**)  Supplementary Dataset 2
Genes (336): ABCF1, AFF1, AGK, AIMP2, AKAP10, ALG9, ALS2, ANAPC13, ANKRD52, AP1G1, AP3M1, APPBP2, ARNT, ATF2, ATF7IP, ATL2, ATP5MF, ATP5MJ, ATP6V1B2, AZI2, BACH1, BAZ1B, BBIP1, BCL9, BIN1, BIRC6, BLTP2, BRI3, BRK1, BTBD9, BUD23, C10orf88, C11orf58, C12orf76, C14orf119, C16orf46, C19orf53, C1QBP, C2CD2L, C3orf22, CACYBP, CAND1, CARMIL1, CBY1, CCDC14, CCDC43, CCDC6, CCNJL, CCT5, CDR2L, CEPT1, CHCHD1, CHCHD7, CHTF8, CISD3, CKLF, CLASP1, CLDN12, CLDND1, CLIP1, CMC2, CMPK1, CNOT10, COPS9, COQ10B, COX11, CPA2, CPSF2, CREB3, CST4, CTRB2, DDX3X, DDX59, DFFA, DHRS7, DIABLO, DMAC2L, DNAJB12, DPP8, DRAP1, EBP, EDN1, EEF2KMT, EIF2B5, EIF4EBP2, EIF6, ELL3, ELP1, EMC6, EMC7, ENTPD6, ERGIC3, ERP44, EYA3, F2R, FAM120B, FAM120C, FAM13A, FAM204A, FASTKD5, FBXO7, FBXW2, FDPS, FGF11, FHIP2A, FLCN, GAR1, GEMIN6, GFM1, GGPS1, GHITM, GLOD4, GLRX3, GNPDA1, GRAMD1A, GSS, GTF2H1, GTF3C3, GXYLT1, GZF1, HAUS2, HAX1, HDAC4, HEMK1, HMCES, HNRNPF, HNRNPLL, HOOK3, HPF1, HPS4, HSCB, ILF2, INSIG1, IRGQ, KDM1B, KHSRP, KIAA1143, KIF1C, KIRREL3, KLHL20, KPNA6, LMAN2L, LRPPRC, LRRFIP2, LUC7L, MAGT1, MANBAL, MAPK1IP1L, MAPK3, MARCHF8, MAZ, MBLAC1, MDN1, METTL13, MIEF1, MOSMO, MPHOSPH6, MPLKIP, MPZ, MRM3, MRPL12, MRPL18, MRPL20, MRPL43, MRPL47, MRPL49, MRPL52, MRPL58, MRPL9, MRPS16, MRPS28, MRPS7, MTERF4, MTHFD1, MTX2, NCBP3, NDUFAF5, NDUFS7, NEIL2, NEK4, NEK8, NHSL2, NIPA1, NKD2, NLRP8, NUMB, NUP42, OR7C2, OTUD1, PCDHGB5, PCSK7, PDCD7, PDGFRA, PDSS2, PFAS, PHC3, PHF20L1, PIGK, POLDIP2, POLE4, POMP, PPP6R2, PRDX3, PRKAA1, PRORP, PSMB3, PSMB7, PSMC4, PSMD14, PSMD6, PTDSS1, PTPRA, PTPRS, PTRHD1, PUM2, PWWP2A, QRICH1, R3HDM1, RAB22A, RAB5B, RABEPK, RBBP6, RBM45, RBMX2, RELL2, RER1, RHOT1, RHOT2, RLBP1, RMDN1, RMDN2, RNF103, RNF220, RNF41, RPAIN, RPH3AL, RPS6KA1, SALL4, SEC13, SETDB1, SLC25A26, SLC4A1AP, SLC6A6, SMC1A, SMCR8, SMURF2, SNAPC5, SNIP1, SNX14, SNX19, SRP19, SRPRB, SRSF1, SSBP1, STARD7, STAU2, STK3, STK35, STOML1, SUB1, SUGP2, SUPT20H, SUPT4H1, SUPV3L1, SURF2, SURF4, SWT1, TAF11, TARDBP, TBCEL, TBP, TENT5A, TET3, THADA, THEM4, TIMMDC1, TLCD5, TM9SF3, TMED5, TMEM184C, TMEM185A, TMEM256, TMEM62, TOMM5, TOR1A, TRAPPC10, TRIM35, TRMT61B, TSLIG3A, TSSK3, TTC12, TTC39B, TTC4, TTI2, TTLL4, TUBE1, TUBGCP3, TULP4, TXN, TXNDC17, TYW2, UBAP2L, UBE2D3, UBE2E2, UBE2H, UBE2W, UBE4B, UNC119B, URI1, UROD, USH1G, USP32, USP33, USPL1, UTP18, VAPB, VPS13D, VTA1, WDR20, YIPF4, ZBTB26, ZC3H4, ZCCHC10, ZCCHC7, ZDHHC6, ZMAT4, ZNF140, ZNF385A, ZNF442, ZNF506, ZNF552, ZNF706, ZNF75A, ZNF770, ZNRF2, ZSCAN2

Column: 41598_2017_7481_MOESM3_ESM.xlsx-kidney-MIN_gene_2
Caption: at Stage 3 of the MALANI algorithm (Fig. 1c) were used as input (Fig. **2**)  Supplementary Dataset 2
Genes (39): ADK, ATCAY, CAMP, CD40LG, CDCA2, DIRAS2, DUSP9, ERVMER34-1, FPR2, GRHL2, HRG, HS6ST2, INHBB, KCNJ1, KCNN1, KNG1, LDHAL6A, LINGO1, MAMDC4, MAPK3, MIER2, NBPF4, OPN4, OR10J1, PFKFB4, PLOD3, RAB42, RASSF10, RBP2, RGS1, SEMA5B, TFAP2B, TMCC1, TRIM46, TUBAL3, UQCC5, ZNF230, ZNF296, ZNF395

Column: 41598_2017_7481_MOESM3_ESM.xlsx-ovary-MIN_gene_1
Caption: at Stage 3 of the MALANI algorithm (Fig. 1c) were used as input (Fig. **2**)  Supplementary Dataset 2
Genes (309): ADAMTS7, ADGRG5, ADPRS, AGK, AHI1, AK8, AKAP7, AMACR, ANAPC11, ANKRD11, ANKRD40, APOBEC1, ARFGEF2, ARHGAP35, ARID4B, ARTN, ASB10, ATCAY, ATP8B2, ATPAF2, AVP, B3GNT6, BAHD1, BAIAP3, BARHL1, BATF2, BCLAF1, BRIX1, C6orf15, CABP1, CAPN10, CAPRIN1, CARD14, CASP8, CATSPERT, CCDC120, CCDC149, CCDC57, CCT8, CD70, CDAN1, CEACAM21, CELA3A, CERCAM, CFAP157, CFAP58, CHERP, CHST8, CLPS, COG8, COPRS, COQ2, CORO7, CPXCR1, CTNNA1, CYB561A3, CYP2C9, CYTH3, DAB2IP, DAZAP2, DBR1, DCTN2, DDN, DDX56, DHODH, DIPK2B, DLEC1, DNAAF1, DNAJC5, DNMBP, DOK1, DPEP1, DPY19L1, DPYSL4, DYRK1A, DYRK1B, ECH1, EFCAB6, EIF2AK1, EIF4EBP2, EIF4G3, EMC7, EMID1, EML4, EP400, EPHA1, ESS2, ETV1, FADD, FBXO10, FCER2, FGF6, FIZ1, FLII, FLVCR2, FOXJ2, FOXK2, FOXO3, FUT5, FUT6, GALE, GMEB1, GPKOW, GPR132, GPR32, GRIN3B, GRK2, GTF2H2, GYPB, HAP1, HDHD5, HELB, HELZ2, HEXA, HIF1AN, HIPK1, HIPK4, HIVEP1, HOXB9, HPRT1, HSD17B12, HTT, IFI27L2, IRGQ, KCNE2, KCNK7, KCNQ2, KDM3A, KIF20B, KRT3, KRTAP3-1, KRTAP7-1, L2HGDH, LAMA5, LATS2, LCNL1, LDLRAP1, LIMD1, LINGO3, LLGL2, LRRC28, LTBR, LYPD8, LZTS1, MAGIX, MAN2B2, MAP3K10, MAP7, MARK3, MAT2B, MBD3, MCCC2, MCF2L, METTL21A, MFN1, MFNG, MGST3, MICAL3, MLX, MOB1A, MORN4, MRPL15, MRPL52, MRPL55, MRPS15, MSL3, MSRB2, MYCN, MYOZ3, NCBP2, NCR2, NDUFA10, NECAP2, NEDD1, NFKBIB, NICN1, NMD3, NOBOX, NODAL, NPRL3, NR2F6, NSRP1, OGFOD1, OR13C4, OR2B6, OTUD4, PAICS, PATL1, PAX4, PCARE, PCDHB12, PCDHGC3, PDCD1, PENK, PHF2, PIP4K2B, PKD2L1, PLCH1, PLEKHG2, PLPBP, POLDIP3, POLR2A, POLR2C, POM121L12, PPIL2, PRKAB1, PRKAG3, PRKCG, PRLR, PRM1, PRND, PRUNE1, PSMC3IP, PSMD5, PTBP1, QPCTL, QTGAL, QTMAN, RAB22A, RALGAPA2, RAP2A, RBM15, RBM28, RBM8A, RBPJL, RECK, RER1, RFFL, RFX2, RFX3, RNASET2, RNF121, RNF122, RNF7, RNMT, RPL36, SAMD14, SAP30L, SARDH, SARM1, SCD5, SDHC, SF3B2, SF3B6, SFTPC, SIGLEC9, SLC10A7, SLC12A4, SLC22A7, SLC38A1, SLC39A5, SLC5A5, SLC66A2, SLC6A18, SLC7A14, SMIM22, SMU1, SNORC, SNRPB2, SPAAR, SPAG16, SPART, SPG11, SSTR3, SYT9, TAF1, TAF2, TATDN2, TBXA2R, TCF20, TCTN1, TDRD3, TES, THAP11, TMEM235, TMEM254, TMEM62, TMIGD2, TMSB4Y, TNRC18, TOR1A, TPSD1, TRIM15, TRIM4, TRIO, TRMT9B, TRUB1, TSPEAR, TSPY1, TTLL1, U2AF2, UPB1, USP12, USP48, VAV2, VOPP1, VPS26C, WASL, YME1L1, ZAN, ZC3H15, ZHX3, ZNF169, ZNF286A, ZNF396, ZNF446, ZNF517, ZNF587, ZNF680

Column: 41598_2017_7481_MOESM3_ESM.xlsx-ovary-MIN_gene_2
Caption: at Stage 3 of the MALANI algorithm (Fig. 1c) were used as input (Fig. **2**)  Supplementary Dataset 2
Genes (83): ADAM15, ALDH3B2, AMER2, ARFGEF1, ART3, ATAD3B, CCBE1, CD70, CENPA, CFAP157, CFAP53, CORT, CPSF2, CRYBG2, CSMD3, CYP2W1, DAO, DDX39A, DEAF1, DMD, DNAH9, DNMT1, EIF3F, EPCIP, FBXW8, GABRG1, GADL1, GON4L, GRHL2, GRIN3B, HERC2, HIPK4, HM13, HS3ST5, IGK, ILF2, KCNA4, KCNE2, KLK12, LGI3, LRR1, MAPKAPK2, MRPL34, MYOM2, NCBP2, NPBWR1, NR2F6, NSUN4, OOEP, P2RY6, PARP1, PCDH9, PCDHGA8, PDE6G, PENK, PEX5L, PLEKHF2, POLR2K, PTK6, PYCR1, RNF181, RPS4Y1, RXRB, SAE1, SERP2, SH2D5, SH3GL2, SHKBP1, SLC43A3, SMIM22, SP1, SPATA6L, SPC24, SPHKAP, THEM6, TMEM235, TSPYL1, UNC93B1, UTF1, VWA3B, ZBTB7B, ZCCHC12, ZDHHC5

Column: 41598_2017_7481_MOESM3_ESM.xlsx-liver-MIN_gene_1
Caption: at Stage 3 of the MALANI algorithm (Fig. 1c) were used as input (Fig. **2**)  Supplementary Dataset 2
Genes (385): AASDHPPT, ABCD4, ACAP2, ACTR1A, ADAT1, AFDN, AFF1, AGO4, ALDH3B1, ALG14, ALKBH5, AMBRA1, ANAPC5, ANKRD17, ANO6, AP1G1, ARCN1, ARF6, ARHGAP35, ARHGAP5, ARHGEF2, ARHGEF5, ARL5A, ASB7, ATAD2B, ATE1, ATF7IP, ATG7, ATMIN, ATP11B, ATP5MF, ATP8B3, ATXN1, ATXN7L3, ATXN7L3B, B4GALNT3, BAHCC1, BCL2L2, BCLAF1, BHLHE23, BICRA, BLTP1, BOLA2, BRF1, BRK1, BRPF3, BRWD1, BRWD3, BTBD17, C14orf119, CAPN2, CAPRIN1, CAPRIN2, CASKIN1, CBY1, CCDC117, CCDC51, CCDC90B, CD79B, CDC42, CDHR3, CDIP1, CDK12, CELF1, CEMP1, CEP120, CEP43, CHD6, CHM, CLCN6, CLTB, CNOT6L, CNOT9, CNPY2, COA1, COG8, COX17, CSNK1A1, CST9, CTCF, CTDNEP1, CTDSPL2, CWC25, CWF19L2, CYB5D1, DARS1, DCAF5, DCAF8, DDAH1, DDX19A, DDX3X, DDX51, DDX59, DIP2A, DIXDC1, DLGAP4, DMAC2L, DMRTA1, DNAJC13, DNAJC21, DNAJC28, DOHH, DOP1A, DTX3L, EIF3F, ELOA, EMC1, EMSY, ENOX2, EPB41L5, ERCC6L2, ERICH1, EWSR1, EXOSC1, FAM120A, FAM153A, FBH1, FGD2, FHIP2A, FIP1L1, FKBP15, FKBP1A, FKBP4, FKBP6, FNTA, FRMD8, FRS2, G3BP1, GAB1, GIGYF2, GLYR1, GNGT2, GOPC, GOSR1, GPATCH11, GPBP1L1, GSX2, GTF2A1, GTF2H5, H3-4, HAPSTR1, HECTD1, HIPK3, HNRNPC, HNRNPM, HNRNPU, HPCA, HTR5A, IDE, IFT43, IL20RA, INHBC, INPP5A, INTS6, IST1, ISY1, ITCH, ITSN1, KAT6B, KCNE2, KIAA2013, KLC1, KLF3, KLHL24, KLHL9, KMT2A, KMT2C, KMT2D, KYAT1, LATS1, LHX4, LLGL2, LMAN1L, LMOD3, LPP, LRTOMT, LSM14B, MAF, MAN1A2, MAPK8, MAPKBP1, MARCHF5, MARF1, MEIG1, METAP1D, METTL15, METTL5, MFAP3, MFF, MGA, MIB2, MLLT1, MLLT10, MORC3, MORN3, MRGPRX4, MRPL39, MRPS26, MTHFSD, MTMR12, MTSS2, MVB12B, NADSYN1, NAP1L4, NCAPH2, NCKAP1, NDST2, NDUFAF5, NDUFB4, NDUFB7, NEK9, NFATC3, NFE2L2, NKAPD1, NSUN4, NTN5, NUP153, NUP88, NYAP1, OTUD4, PAAF1, PCGF3, PCGF5, PCNP, PCNX1, PCNX4, PDE12, PDE1C, PDE6B, PET100, PEX13, PHF20, PIGK, PIK3C3, PIK3R2, PIKFYVE, PIP5KL1, PLD4, POFUT2, POLRMT, PPIP5K1, PPP3CC, PPP4R3B, PRDM11, PRM2, PRPF38A, PRSS53, PSG11, PSMC3IP, PSMD5, PSME4, PSMF1, PSMG4, PTGR3, PUM2, RAB22A, RAB6A, RADIL, RANBP3, RASGEF1C, RBBP6, RBBP9, RBM14, RBM15, RBM26, RBM33, RBM8A, RC3H1, REST, REV1, RFFL, RGS7, RHBDD1, RLIG1, RMND5A, RNF121, RNF141, RNF38, RP9, RSPRY1, RSU1, RUBCN, SACK1C, SART3, SBSN, SCNN1G, SDAD1, SEC61A2, SEC62, SELENOH, SELENOI, SENP1, SENP8, SETD2, SETX, SH3YL1, SIN3A, SLC10A7, SLC35F6, SLC39A9, SMCR8, SMURF1, SNAPC5, SNX29, SOS1, SP2, SPEG, SPG11, SPG21, SPTBN1, SQOR, SRP54, SRSF12, SSH2, STPG3, SUGCT, SUPT6H, SUPT7L, SYNRG, SZT2, TAF10, TAPT1, TFAM, TFAP2B, TFE3, THADA, THAP11, THAP3, THRA, TIMM17B, TLK1, TMBIM4, TMED5, TMEM126B, TMEM132A, TMEM135, TMEM50B, TMSB4Y, TNFRSF10C, TNKS, TOMM22, TOX4, TP53BP1, TRIML2, TRMT61A, TSPAN10, TSPAN17, TYW3, UBE2G2, UBE3B, UBR2, UBTF, UROD, USF3, USP12, USP22, USP25, VPS53, WAPL, WBP4, WDFY1, WDR1, WDR37, WDR53, WDR59, XRCC1, XRN1, YLPM1, ZBTB40, ZBTB7A, ZC3H15, ZC3H4, ZDHHC17, ZFYVE16, ZNF207, ZNF24, ZNF280D, ZNF446, ZNF461, ZNF594, ZNF641, ZNF770, ZNF776, ZNF836, ZNHIT2

Column: 41598_2017_7481_MOESM3_ESM.xlsx-liver-MIN_gene_2
Caption: at Stage 3 of the MALANI algorithm (Fig. 1c) were used as input (Fig. **2**)  Supplementary Dataset 2
Genes (32): ATCAY, BMPER, C16orf82, CCBE1, CCDC60, CCL18, CCL23, CLEC1B, CLEC4M, CRISP1, CST4, DMRTA1, FRMD8, GUCA1C, HHIP, HOXA13, MIER2, MSH3, NBPF4, OLFML2B, OR51B2, PABPC4L, PLVAP, PTH1R, PVALB, RASL12, SCNN1G, SERPINB3, SSBP1, STAB2, TMEM267, TMEM95

Column: 41598_2017_7481_MOESM3_ESM.xlsx-skin-MIN_gene_1
Caption: at Stage 3 of the MALANI algorithm (Fig. 1c) were used as input (Fig. **2**)  Supplementary Dataset 2
Genes (368): ABCD4, ABCG4, ACAN, ACE, ACRV1, ACTL7A, ACTN3, ADAM11, ADAM22, ADAM7, ADGRG3, ADIG, AGXT, AK7, AKAP8L, ALDOB, ALPK1, ALPP, AMELY, ANGPT4, ANGPTL3, ANKUB1, APOH, ARHGAP32, ARHGDIG, ASB10, ASPHD1, ATCAY, ATOH1, ATP4A, ATP6V1H, AVPR1B, B4GALNT1, BCL2L1, BCL6B, BPIFA3, BPIFB1, BRICD5, BSND, BTNL3, C10orf67, C1QL1, C20orf202, C22orf15, C4BPA, C6orf58, CABP2, CABP5, CACFD1, CACNA1B, CACNA1F, CACNG2, CACNG4, CACNG5, CACNG6, CAPSL, CATSPER1, CBY2, CCDC13, CCDC157, CCDC33, CCDC62, CCDC71, CCKAR, CCL24, CCNB3, CCR8, CD244, CD300LB, CD40LG, CD6, CDC42EP2, CDH24, CDHR5, CDKN2D, CEACAM21, CEACAM3, CFAP46, CFAP65, CHST8, CIMAP1A, CLIC5, CLN6, CLVS2, CRHR1, CRX, CRYBA1, CRYBB2, CST8, CTXN3, CXCR1, CXXC4, CYP2A6, CYP2C9, DEAF1, DEFB121, DERL3, DGKH, DLEC1, DMRTA2, DNAJB11, DRD3, DRP2, E4F1, ECEL1, EIF2AK3, EOMES, EPCIP, EPHA8, ERN2, ESPNL, EVX1, EXOC3L2, F11, F2R, FAAP20, FAM170A, FASLG, FBXO39, FCRL2, FGF22, FHAD1, FHL3, FKBP6, FOXL1, FOXN4, FOXP3, FRMD1, FSD1, FTCD, FUT6, FYB2, GARIN1A, GARIN3, GAS2L2, GATA1, GATA4, GATAD1, GDF3, GFI1B, GH2, GJC2, GLP1R, GP2, GPHB5, GPR137, GPR6, GRAPL, GRK2, GRM8, GSTT4, GUCA1A, H1-7, H1-8, HCRT, HECTD4, HELZ2, HNF1B, HTR4, HUS1B, IFNA10, IGF2BP1, IGSF1, IGSF9B, IHH, IL17C, IL27, IQSEC3, IRS4, ISG20L2, ITGAD, KANSL3, KCNAB3, KCNJ6, KCNN1, KCNQ2, KIAA1217, KIF19, KIF25, KIF5A, KLK4, KRT76, LGALS13, LHFPL5, LHX9, LILRA6, LINGO3, LLGL2, LOC728743, LRRC28, LRRC43, LRRN2, LRTM1, LYZL4, LYZL6, MAGIX, MAP3K11, MAP3K19, MAPK8IP2, MATN1, MBTPS2, MCHR2, METTL21C, METTL27, MEX3C, MIDEAS, MIER2, MMP11, MMP25, MOS, MPO, MSH6, MUC17, MUC3A, MUC3B, MUC4, MYO1G, MYOZ3, NCR3, NEU3, NEUROG1, NFKB2, NHERF4, NLRP5, NODAL, NOS1, NOVA2, NPB, NPTXR, NR0B2, NR6A1, NRAP, NRDE2, NRL, NSF, NT5DC4, NYX, ODAD2, ODF4, OPN5, OR1F1, OR7E24, OR8B8, ORAI2, OTP, OVOL3, P2RY4, PAQR9, PAX4, PAX8, PCDHGA9, PCDHGB5, PFKFB1, PHOX2B, PIGT, PIWIL2, PLA2G2E, PLCD3, PLCH2, PLK3, POM121L12, POM121L2, PPP1R27, PRAMEF10, PRDM1, PRG3, PROSER3, PRSS36, PSG5, PTGIR, PTH2, R3HDML, RARG, RIIAD1, RIN1, RNF151, RNF32, RRP12, RTP5, S100G, SAMD14, SAMD15, SART1, SCAMP5, SCP2D1, SCRN2, SEPTIN12, SIRT2, SLC1A7, SLC22A13, SLC22A7, SLC22A8, SLC30A2, SLC30A3, SLC39A5, SLC4A1, SLC60A2, SLC6A18, SLC6A19, SLC6A5, SLIT3, SMIM21, SOHLH1, SP2, SPACA3, SPAG11A, SPATA32, SRC, SRCAP, SSTR3, ST3GAL3, STH, STMN4, SYNGR4, TARP, TAS1R1, TAS2R7, TAT, TBATA, TBC1D1, TCEANC, TECTB, TERT, TGFB1, TGM2, THSD4, TLR9, TMEM196, TMEM238L, TMEM72, TMEM95, TMPRSS15, TMPRSS6, TNFRSF13C, TNFSF8, TOX4, TPGS1, TREML2, TREML4, TRIB1, TRIB3, TRIM10, TRIM42, TRIM72, TRPA1, TRPM2, ULBP1, UNC5A, UNC79, UPP2, UTS2R, VIL1, VSX1, VWA5B2, WDR62, WFDC8, ZAN, ZDHHC22, ZIM2, ZNF160, ZNF577, ZNF583, ZNF777, ZNF787, ZNF81, ZNF843, ZP4, ZSCAN20

Column: 41598_2017_7481_MOESM3_ESM.xlsx-skin-MIN_gene_2
Caption: at Stage 3 of the MALANI algorithm (Fig. 1c) were used as input (Fig. **2**)  Supplementary Dataset 2
Genes (21): A1BG, ARPC1B, BLM, BPI, CLDN8, CYP3A43, CYP3A7-CYP3A51P, CYRIB, KCNK7, KRT77, MATN1, NR3C2, OVOL2, PARP1, PRAME, SLC35B4, STARD3NL, THEM4, TMEM132C, TRIB2, ZNF273

Column: 41598_2017_7481_MOESM3_ESM.xlsx-lung-MIN_gene_1
Caption: at Stage 3 of the MALANI algorithm (Fig. 1c) were used as input (Fig. **2**)  Supplementary Dataset 2
Genes (286): ABCB7, ABCF1, ABI3BP, ADI1, ADRM1, AFF2, ALG3, ANKDD1A, APAF1, ARMCX4, ASB12, BARD1, BCL9, BECN1, BLTP3B, BRD10, BTBD8, C20orf141, C8orf74, CACNA1C, CALR, CBR1, CCDC163, CCDC167, CCDC33, CCDC88A, CCT7, CD5L, CDH10, CDKL1, CELA1, CENPC, CEP120, CEP290, CFAP69, CFHR2, CHD4, CHIC1, CHM, CHMP2A, CHST5, CIZ1, CLCN6, CNPY2, COASY, CPA2, CPEB3, CPLX2, CPT2, CRTC1, CRYGD, CSNK1G2, CUBN, CWC27, CYB561, CYP3A4, CYTH1, DAB1, DCK, DDX1, DEFA4, DFFA, DHX16, DIO3, DLGAP2, DNAJA3, DNAJB11, DOP1A, DRAP1, EBNA1BP2, EIF2B1, EIF2B5, EPRS1, FADD, FAM151A, FKBP2, GFUS, GGCX, GHRL, GIPC1, GLMP, GMNC, GNAS, GORASP2, GPBP1L1, GPI, GPN1, GPR26, GRM6, GRPR, GSS, GTF2H4, GZF1, HAGH, HDGF, HECTD2, HELQ, HLA-C, HMCES, HTATSF1, ICMT, IDI2, IGSF1, ING1, IPMK, IST1, JMJD6, KCNC1, KCNK6, KDELR2, KEL, KIAA0586, KIDINS220, KIN, KIRREL3, KLHDC1, KLK3, KRT79, KTN1, L3MBTL4, LAMTOR2, LRRC42, LY6G6C, LYST, MAP3K3, MBD5, MECR, MED13, MEF2D, MEP1B, METRN, METTL26, MFSD6L, MLEC, MRGPRX4, MRPL37, MRPL48, MRPS14, MRPS34, MRPS7, MTDH, MTIF2, MTX2, NAA10, NAA16, NDUFA1, NDUFAF1, NEDD8, NFKBID, NKAPD1, NLRP9, NOS1, NR2C1, NT5C, OR14J1, OSBPL2, OTUD4, P4HB, PDE6B, PDGFRA, PDIA3, PDIA6, PDS5B, PFDN4, PGLYRP1, PHF20, PISD, PLAC8L1, PLOD3, PMPCB, PMVK, POLK, POP4, POP7, PPARGC1B, PPEF1, PRB4, PRMT5, PRR30, PSMA7, PSMB4, PSMC4, PSMD1, PSMD3, PSMD8, PTCH1, PTGES3, PTK6, PTP4A2, PTPN4, PTPRU, PUM2, R3HCC1L, RAB39A, RAB3IL1, RAB40AL, RAD1, RBM26, RFTN2, RFX3, RMDN2, RNF114, RNF41, RO60, RORA, RTTN, S100A11, SAC3D1, SDC1, SDHC, SEC31A, SEPSECS, SERBP1, SERP1, SETMAR, SHISA9, SIGMAR1, SIRPD, SLC1A5, SLC25A13, SLC25A39, SLC33A1, SLC35A2, SLC35D1, SLC3A2, SLCO1A2, SNRPB2, SNRPC, SNRPF, SNW1, SORBS3, SPINK4, SPINT2, SPR, SPRTN, SRPK1, SRPK2, SRSF7, SSRP1, STAU1, TAF1L, TASOR, TBC1D12, TBC1D7, TCF12, TERF1, TMCO1, TMED5, TMED9, TMEM147, TMEM167A, TMEM184C, TMEM185A, TMEM186, TMEM221, TMEM266, TOM1L1, TOMM20, TRDMT1, TREML1, TRPV6, TSN, TSPO2, TTBK1, TUBA1C, UBE2L3, UCP3, USP39, VANGL1, VCX2, VDAC3, WDR53, XPNPEP2, ZBTB1, ZNF175, ZNF197, ZNF35, ZNF416, ZNF506, ZNF527, ZNF548, ZNF572, ZNF697, ZNF792, ZNRD2, ZNRF4

Column: 41598_2017_7481_MOESM3_ESM.xlsx-lung-MIN_gene_2
Caption: at Stage 3 of the MALANI algorithm (Fig. 1c) were used as input (Fig. **2**)  Supplementary Dataset 2
Genes (57): ALG1, ALPL, ANGPTL1, ASPA, BARHL1, C1orf74, CA4, CCBE1, CCDC167, CD5L, CDO1, CNTN6, COPB2, CST4, CST8, DMRTA1, ESPL1, GIPC1, GPD1, GRIA1, GSS, HOXA7, IL25, KCNT2, LMO2, MAP3K10, MIOX, MOCOS, MRPS34, MSANTD1, MYCT1, NPR2, ONECUT3, P2RY6, PCDH9, PEAR1, PLEKHA8, PTH1R, PYCR1, RXFP1, S100A5, S1PR1, SH2D3C, SLC30A6, SNF8, SPC24, SPDEF, SPRTN, SUGCT, SYT6, TCF21, TEK, THAP7, TMEM184A, TMSB4Y, USP12, ZFAT

Column: 41598_2017_7481_MOESM3_ESM.xlsx-colon-MIN_gene_1
Caption: at Stage 3 of the MALANI algorithm (Fig. 1c) were used as input (Fig. **2**)  Supplementary Dataset 2
Genes (406): AAK1, ABTB2, ACR, ACSF3, ACTL8, ADAM15, ADAM20, ADAM23, ADCY1, AFP, AGAP2, AGGF1, AGRN, AHDC1, AKT2, ALK, AMER3, ANKS6, ARID1B, ARVCF, ASTN2, ATG10, ATP13A1, ATP1B2, ATP9B, B9D1, BBIP1, BCKDHA, BCL6B, BICDL1, BLTP3B, BRINP2, BRME1, BRMS1, BRPF1, C18orf54, CA5B, CACNG6, CACTIN, CADM4, CAMSAP1, CARD14, CARS2, CAV3, CBX4, CCDC134, CCDC197, CCDC51, CCDC57, CCNE1, CD300LB, CDC42SE2, CDH24, CDKN2D, CDYL2, CEACAM3, CEACAM4, CENPA, CEP131, CEP41, CERS3, CHAF1A, CHRNA10, CLDN6, CLDND1, CLUH, COL11A2, COLQ, COQ4, CRTAC1, CSF2, CST4, CT55, CUL7, CUL9, CWF19L1, CYP2A6, DCTD, DDX28, DDX31, DDX51, DEAF1, DESI1, DLK2, DNAH1, DNAH7, DNAJC13, DNHD1, DOCK1, DUS1L, DUSP18, E2F4, ECE2, EDRF1, EFR3B, EHMT2, ELAVL3, ELL, EMID1, EMSY, ENOX2, EPHA10, ERCC2, ERP44, ESPNL, ESR1, EWSR1, EXOG, EXOSC2, EXOSC4, F2, FAAP20, FADS2, FANCC, FASTK, FBXO10, FBXW10B, FGFR4, FHIP2B, FIBP, FLT1, FOXC2, FRMD5, FSCN2, FSTL3, FTSJ1, FUCA1, FZR1, GADD45GIP1, GDF11, GIPC3, GNAT1, GPR156, GPR6, GPRC6A, GRB7, GRIK5, GRIN1, GRIP2, GRK2, GRPR, GSDMC, GSX2, GTF2A1, GTPBP1, GTSE1, GYPB, H2AX, H2BC13, HABP4, HECTD4, HM13, HS1BP3, HSD17B1, ICA1, ICOSLG, IFNA17, IFT140, IGHMBP2, IMMP2L, ING1, INTS3, IPO5, IQGAP3, IQSEC3, IRAK1, ITIH2, JMJD4, JRK, KCNA4, KCNA6, KCNAB2, KCNQ3, KIF19, KLHDC7A, KLHL17, KLHL20, KLK4, KNOP1, KPLCE, L3MBTL1, LAS1L, LIG3, LLGL1, LMBRD1, LONP1, LRP1, MAFG, MAPK1, MAPK12, MAPK8IP2, MARCHF9, MAT1A, MATN4, MBOAT7, MBTPS2, MCCC2, MCM3, MCMBP, MECR, MED14, MEF2D, MEX3C, MLLT10, MMD2, MOV10L1, MRE11, MRPS12, MTG2, MTHFSD, MVB12B, MVK, NBEAL2, NCAPD3, NCDN, NCKIPSD, NCR2, NDST2, NEK11, NEK8, NEUROD2, NKPD1, NKX1-1, NOL10, NOL6, NOTCH1, NOTCH4, NPRL3, NSMAF, NT5C1A, NUDT1, NUDT4, NUP188, NUP62, NUTM1, ODF4, ONECUT3, OPA3, OR1J2, OXER1, PABIR3, PAK4, PCDHGB5, PCYT1B, PDX1, PDXK, PHC2, PHF20L1, PHLDB3, PHTF2, PIKFYVE, PLEKHA8, PLPPR2, PLXNA3, PLXNA4, PML, PODN, POLA2, POLH, POLR2A, POLRMT, POM121L12, PORCN, POU2F1, POU3F2, POU5F2, PPFIA3, PPM1H, PPP2R3C, PRDM11, PRKCA, PSG2, PSG5, PSPC1, PTGER1, PTRH1, PVR, QDPR, RAB11FIP5, RAB40AL, RAI1, RARG, RBCK1, RBMS2, RBSN, RDH16, RECQL4, RFX1, RGL3, RGS12, RGS20, RIN1, RNASEH1, RNF8, RPA1, RRP8, RTEL1, RTTN, RUBCN, RUFY1, RUVBL2, SARDH, SCARB1, SEMA3F, SEMA7A, SHB, SIGLEC6, SIX1, SLC12A4, SLC12A7, SLC17A7, SLC1A5, SLC22A25, SLC23A2, SLC24A1, SLC35F6, SLC38A10, SLC66A2, SLC9A5, SMAD6, SMCR8, SMOX, SNAPC4, SNRNP200, SNX25, SPATA13, SPATS1, SPOUT1, SPTB, SRCAP, SRGAP3, STH, STK16, STOML1, STPG2, STRC, STX6, SUGP1, SYMPK, TAF10, TAPT1, TBC1D16, TBL3, TCEA1, TCL1B, TECR, TECTB, TELO2, TICAM1, TIMM17B, TIMM50, TKT, TMEM134, TMEM161A, TMEM178B, TMEM190, TMEM221, TMEM63A, TNN, TNPO2, TPGS2, TRADD, TRMU, TRPV5, TRPV6, TSEN54, TSPAN17, TUBGCP2, TUFM, TVP23C, UBL4B, UPK2, UPK3B, USP25, VARS1, VCPIP1, VPS37C, VPS53, VPS72, WFIKKN2, WHR1, WWOX, WWP2, XRCC1, YWHAH, ZBTB40, ZC3H3, ZCCHC14, ZDHHC19, ZKSCAN5, ZNF142, ZNF17, ZNF200, ZNF230, ZNF384, ZNF444, ZNF551, ZNF599, ZNF7, ZNF777, ZNF8, ZNF843, ZNF875, ZNF93, ZP2, ZXDC

Column: 41598_2017_7481_MOESM3_ESM.xlsx-colon-MIN_gene_2
Caption: at Stage 3 of the MALANI algorithm (Fig. 1c) were used as input (Fig. **2**)  Supplementary Dataset 2
Genes (16): AJUBA, ALPL, ATCAY, CLDN1, COL11A1, CST4, KIF3C, KRTAP7-1, MNT, NKD2, PYCR1, REST, SPC24, SPIB, TMEM72, WNT2
